Source: Rummagene, which extracts columns of genes from supplementary tables. Genes are given as human symbols even where the study used another organism, and not in the table's order.

Genes (6): BAG6, C6orf47, CLIC1, GPANK1, MSH5, PRB3
Column: ijerph-20-02361.nxml--Variables
Caption: were within the limits established, and the differences among the handles were significantly different (**Table 3**)  Statistical results from the goniometric anglesG1G2G3G4G5G6G7G8

Paper: PMC9916209
